Paper: PMC10724054
Gene lists read by software from the paper's tables and supplementary files (Rummagene). Names were converted to human gene symbols, whatever the organism studied; row order is not kept.

Column: main.nxml--Irradiation_treatment
Caption: cells. The surface markers and relevant quality characters of the UCMSCs were presented in **Table 1**  UCMSCs characterization prior to and after irradiationPrior toCD44CD90CD105CD29CD166CD45CD31CD326CD14CD34CD19CD79aCD11bHLA-DRAfter
Genes (9): CD19, PECAM1, CD34, THY1, ITGB1, CD14, CD44, ALCAM, PTPRC
